Paper: PMC13786539
Source: Rummagene, which extracts columns of genes from supplementary tables. Genes are given as human symbols even where the study used another organism, and not in the table's order.

Column: v1.xml-Table_2-Target
Genes (5): SLC2A1, SLC2A3, FOXP3, FOXO1, PKM
